Paper: PMC8685518
Gene lists read by software from the paper's tables and supplementary files (Rummagene). Names were converted to human gene symbols, whatever the organism studied; row order is not kept.

Column: Table4.xlsx-Supplementary_Table_4A-Table_S4A_42_selected_hub_immune_genes
Caption: Click here for additional data file
Genes (42): BATF, BCL2, CARD11, CASP3, CCL19, CCL2, CCL21, CD200, CD22, CD28, CD36, CD40, CHIT1, CTAG1B, CXCL16, FCGR1A, GATA3, HLA-DOB, HSD11B1, IL10, IL1R2, IL1RN, IL32, MAF, MAPK8, MASP1, MME, MR1, NFKBIA, PAX5, PDCD1, PMCH, PRKCE, SAA1, SOCS1, TAL1, TLR3, TNFRSF11A, TNFRSF9, VCAM1, VEGFA, XCR1

Column: Table7.xlsx-Sheet1-Table_S7_Risks_score_of_28_hub_immune_genes_used_for_predicting_immunophenotying_clusters_of_ccRCC
Caption: Click here for additional data file
Genes (28): ALKBH5, BCL2, CARD11, CASP3, CCL19, CD22, CD28, CD36, CTAG1B, CXCL16, FCGR1A, GATA3, HLA-DOB, HNRNPA2B1, IL10, IL1R2, NFKBIA, PDCD1, PMCH, PRKCE, SAA1, SOCS1, TAL1, TLR3, TNFRSF11A, TNFRSF9, VCAM1, VEGFA

Column: Table1.xlsx-Supplementary_Table_1A-Table_S1A_Expression_levels_of_758_immune_genes_in_TCGA-ccRCC_cohort
Caption: Click here for additional data file
Genes (757): A2M, ABCB1, ABCF1, ABL1, ADA, ADORA2A, AGK, AICDA, AIRE, AKT3, ALAS1, ALCAM, AMBP, AMMECR1L, ANP32B, ANXA1, APOE, APP, ARG1, ARG2, ATF1, ATF2, ATG10, ATG12, ATG16L1, ATG5, ATG7, ATM, AXL, BATF, BAX, BCL10, BCL2, BCL2L1, BCL6, BID, BIRC5, BLK, BLNK, BMI1, BST1, BST2, BTK, BTLA, C1QA, C1QB, C1QBP, C1R, C1S, C2, C3, C3AR1, C4B, C4BPA, C5, C6, C7, C8A, C8B, C8G, C9, CAMP, CARD11, CARD9, CASP1, CASP10, CASP3, CASP8, CC2D1B, CCL1, CCL11, CCL13, CCL14, CCL15, CCL16, CCL17, CCL18, CCL19, CCL2, CCL20, CCL21, CCL22, CCL23, CCL24, CCL25, CCL26, CCL27, CCL28, CCL3, CCL4, CCL5, CCL7, CCL8, CCND3, CCR1, CCR2, CCR3, CCR4, CCR5, CCR6, CCR7, CCR9, CCRL2, CD14, CD160, CD163, CD164, CD180, CD19, CD1A, CD1B, CD1C, CD1D, CD1E, CD2, CD200, CD207, CD209, CD22, CD24, CD244, CD247, CD27, CD274, CD276, CD28, CD33, CD34, CD36, CD37, CD38, CD3D, CD3E, CD3G, CD4, CD40, CD40LG, CD44, CD46, CD47, CD48, CD5, CD53, CD55, CD58, CD59, CD6, CD63, CD68, CD7, CD70, CD74, CD79A, CD79B, CD80, CD81, CD83, CD84, CD86, CD8A, CD8B, CD9, CD96, CD99, CDH1, CDH5, CDK1, CDKN1A, CEACAM1, CEACAM6, CEACAM8, CEBPB, CFB, CFD, CFI, CFP, CHIT1, CHUK, CKLF, CLEC4A, CLEC4C, CLEC5A, CLEC6A, CLEC7A, CLU, CMA1, CMKLR1, CNOT10, CNOT4, COG7, COL3A1, COLEC12, CR1, CR2, CREB1, CREB5, CREBBP, CRP, CSF1, CSF1R, CSF2, CSF2RB, CSF3, CSF3R, CT45A1, CTAG1B, CTAGE1, CTCFL, CTLA4, CTSG, CTSH, CTSL, CTSS, CTSW, CX3CL1, CX3CR1, CXCL1, CXCL10, CXCL11, CXCL12, CXCL13, CXCL14, CXCL16, CXCL2, CXCL3, CXCL5, CXCL6, CXCL9, CXCR1, CXCR2, CXCR3, CXCR4, CXCR5, CXCR6, CYBB, CYFIP2, CYLD, DDX43, DDX50, DEFB1, DHX16, DMBT1, DNAJC14, DOCK9, DPP4, DUSP4, DUSP6, EBI3, ECSIT, EDC3, EGR1, EGR2, EIF2B4, ELANE, ELK1, ENG, ENTPD1, EOMES, EP300, EPCAM, ERCC3, ETS1, EWSR1, F12, F13A1, F2RL1, FADD, FAS, FCER1A, FCER1G, FCER2, FCF1, FCGR1A, FCGR2A, FCGR2B, FCGR3A, FEZ1, FLT3, FLT3LG, FN1, FOS, FOXJ1, FOXP3, FPR2, FUT5, FUT7, FYN, G6PD, GAGE1, GATA3, GNLY, GPATCH3, GPI, GTF3C1, GUSB, GZMA, GZMB, GZMH, GZMK, GZMM, HAMP, HAVCR2, HCK, HDAC3, HLA-A, HLA-B, HLA-C, HLA-DMA, HLA-DMB, HLA-DOB, HLA-DPA1, HLA-DPB1, HLA-DQA1, HLA-DQB1, HLA-DRA, HLA-E, HLA-G, HMGB1, HPRT1, HRAS, HSD11B1, ICAM1, ICAM2, ICAM3, ICAM4, ICOS, ICOSLG, IDO1, IFI16, IFI27, IFI35, IFIH1, IFIT1, IFIT2, IFITM1, IFITM2, IFNA1, IFNA17, IFNA2, IFNA7, IFNA8, IFNAR1, IFNAR2, IFNB1, IFNG, IFNGR1, IFNL1, IFNL2, IGF1R, IGF2R, IGLL1, IKBKB, IKBKE, IKBKG, IL10, IL10RA, IL11, IL11RA, IL12A, IL12B, IL12RB1, IL12RB2, IL13, IL13RA1, IL13RA2, IL15, IL15RA, IL16, IL17A, IL17B, IL17F, IL17RA, IL17RB, IL18, IL18R1, IL18RAP, IL19, IL1A, IL1B, IL1R1, IL1R2, IL1RAP, IL1RAPL2, IL1RN, IL2, IL21, IL21R, IL22, IL22RA1, IL22RA2, IL23A, IL23R, IL24, IL25, IL26, IL27, IL2RA, IL2RB, IL2RG, IL3, IL32, IL33R, IL34, IL36R, IL3RA, IL4, IL4R, IL5, IL5RA, IL6, IL6R, IL6ST, IL7, IL7R, IL9, ILF3, INPP5D, IRAK1, IRAK2, IRAK4, IRF1, IRF2, IRF3, IRF4, IRF5, IRF7, IRF8, IRGM, ISG15, ISG20, ITCH, ITGA1, ITGA2, ITGA2B, ITGA4, ITGA5, ITGA6, ITGAE, ITGAL, ITGAM, ITGAX, ITGB1, ITGB2, ITGB3, ITGB4, ITK, JAK1, JAK2, JAK3, JAM3, JAML, KIR3DL1, KIR3DL2, KIR3DL3, KIT, KLRB1, KLRC1, KLRC2, KLRD1, KLRF1, KLRG1, KLRK1, LAG3, LAIR2, LAMP1, LAMP2, LAMP3, LBP, LCK, LCN2, LCP1, LGALS3, LIF, LILRA1, LILRA4, LILRA5, LILRB1, LILRB2, LILRB3, LRP1, LRRN3, LTA, LTB, LTBR, LTF, LTK, LY86, LY9, LY96, LYN, MAF, MAGEA1, MAGEA12, MAGEA3, MAGEA4, MAGEB2, MAGEC1, MAGEC2, MAP2K1, MAP2K2, MAP2K4, MAP3K1, MAP3K5, MAP3K7, MAP4K2, MAPK1, MAPK11, MAPK14, MAPK3, MAPK8, MAPKAPK2, MARCO, MASP1, MASP2, MAVS, MBL2, MCAM, MEF2C, MEFV, MERTK, MFGE8, MICA, MICB, MIF, MME, MNX1, MPPED1, MR1, MRC1, MRPS5, MS4A1, MS4A2, MSR1, MST1R, MTMR14, MUC1, MX1, MYD88, NCAM1, NCF4, NCR1, NEFL, NFATC1, NFATC2, NFATC3, NFATC4, NFKB1, NFKB2, NFKBIA, NLRC5, NLRP3, NOD1, NOD2, NOL7, NOTCH1, NRP1, NT5E, NUBP1, NUP107, OAS3, OSM, PASD1, PAX5, PBK, PDCD1, PDCD1LG2, PDGFC, PDGFRB, PECAM1, PIK3CD, PIK3CG, PIN1, PLA2G1B, PLA2G6, PLAU, PLAUR, PMCH, PNMA1, POLR1G, POLR2A, POU2AF1, POU2F2, PPARG, PPBP, PPIA, PRAME, PRF1, PRG2, PRKCD, PRKCE, PRM1, PRPF38A, PSEN1, PSEN2, PSMB10, PSMB7, PSMB8, PSMB9, PSMD7, PTGDR2, PTGS2, PTPRC, PVR, PYCARD, RAG1, REL, RELA, RELB, REPS1, RIGI, RIPK2, ROPN1, RORA, RORC, RPS6, RRAD, RUNX1, RUNX3, S100A12, S100A7, S100A8, S100B, SAA1, SAP130, SBNO2, SDHA, SELE, SELL, SELPLG, SEMG1, SERPINB2, SERPING1, SF3A3, SH2B2, SH2D1A, SH2D1B, SIGIRR, SIGLEC1, SLAMF1, SLAMF6, SLAMF7, SLC11A1, SMAD2, SMAD3, SMPD3, SOCS1, SPA17, SPACA3, SPINK5, SPN, SPO11, SPP1, SSX1, SSX4, ST6GAL1, STAT1, STAT2, STAT3, STAT4, STAT5B, STAT6, SYCP1, SYK, SYT17, TAB1, TAL1, TANK, TAP1, TAP2, TAPBP, TBK1, TBP, TBX21, TCF7, TFE3, TFEB, TFRC, TGFB1, TGFB2, THBD, THBS1, THY1, TICAM1, TICAM2, TIGIT, TIRAP, TLK2, TLR1, TLR10, TLR2, TLR3, TLR4, TLR5, TLR6, TLR7, TLR8, TLR9, TMEFF2, TMUB2, TNF, TNFAIP3, TNFRSF10B, TNFRSF10C, TNFRSF11A, TNFRSF11B, TNFRSF12A, TNFRSF13B, TNFRSF13C, TNFRSF14, TNFRSF17, TNFRSF18, TNFRSF1A, TNFRSF1B, TNFRSF4, TNFRSF8, TNFRSF9, TNFSF10, TNFSF11, TNFSF12, TNFSF13, TNFSF13B, TNFSF14, TNFSF15, TNFSF18, TNFSF4, TNFSF8, TOLLIP, TP53, TPSAB1, TPTE, TRAF2, TRAF3, TRAF6, TREM1, TREM2, TRIM39, TTK, TUBB, TXK, TXNIP, TYK2, UBC, ULBP2, USP39, USP9Y, VCAM1, VEGFA, VEGFC, XCL2, XCR1, YTHDF2, ZAP70, ZC3H14, ZKSCAN5, ZNF143, ZNF205, ZNF346
